Paper: PMC10511490
Source: Rummagene, which extracts columns of genes from supplementary tables. Genes are given as human symbols even where the study used another organism, and not in the table's order.

Column: 41467_2023_41457_MOESM11_ESM.xlsx-Fig_1d-1d_-_Graph_of_RNA_seq
Caption: Source Data
Genes (16): COL6A2, HOXA13, TFAP2B, TFAP2C, BMP5, COL25A1, CDH2, SOX9, RUNX2, MSX2, BMP2, BMP7, HOXD13, EVX2, BAMBI, TFAP2A

Column: 41467_2023_41457_MOESM11_ESM.xlsx-Fig_4a-Fig_4a_-_Limb_genes_RNA_seq
Caption: Source Data
Genes (38): HOXD10, SALL3, DUSP6, EVX2, SALL1, DLX5, WNT2B, CYP26B1, HOXD11, SPRY3, SP8, HHIP, SPRY2, ETV5, ALX4, HOXA11, FGF10, SALL4, GLI1, MSX1, HOXC13, GREM1, WNT5A, PTCH1, HOXA13, ANGPT2, FGF8, SOX9, HOXD13, SPRY4, HOXD12, ETV4, PTCH2, BMP2, SPRY1, DLX6, IHH, SHH

Column: 41467_2023_41457_MOESM11_ESM.xlsx-Fig_5a-Fig_5a_-_Muscle_genes_RNA_seq
Caption: Source Data
Genes (20): MYL1, MYL2, MYOG, MYO18B, PAX7, MYF6, MYF5, PAX3, MYL10, MYOZ2, MYL3, MYOM3, MYBPH, MYOT, MYBPC3, MYLK4, MYMK, MYH2, MYOD1, MYH7B

Column: 41467_2023_41457_MOESM11_ESM.xlsx-Fig_6-Fig6_-_Intrinsic_trans_RNA_seq
Caption: Source Data
Genes (23): TFAP2A, CA2, PRDM6, GABRA3, RELN, GALNT9, SORCS3, SOX9, SYT4, ACOT12, SCN5A, OLFML1, TMEM163, EVX2, KCNQ5, HOXA13, SEZ6L, CBFA2T2, GCNT4, TFAP2B, KIT, BMP2, HOXD13

Column: 41467_2023_41457_MOESM11_ESM.xlsx-SFig_8-Sfig_8a_-_Cell_cycle_genes_RNA_seq
Caption: Source Data
Genes (9): CCNE1, E2F3, CCNA2, CCND2, CCNE2, PCNA, CCND1, CCNB2, E2F1

Column: 41467_2023_41457_MOESM6_ESM.xlsx-SU5402vsDMSO_deg_all-gene_name
Caption: expression of 1600 protein coding genes is significantly affected by SU5402 application, of which, 9**3**  Supplementary Data 3
Genes (1234): MXRA7, ABCA1, SESN2, FGFRL1, PHLDA3, THSD1, MCOLN3, KLRD1, NDST4, UPK1B, RGS1, TRABD2A, TTLL2, UGT8, MICAL1, NWD2, RFESD, CX3CR1, DLX6, ATP9A, CRYBG2, FN1, KRT7, TRPM6, RLBP1, KRT15, B3GNT4, ADGRG2, ZNF366, HOXB9, TNIK, NALF2, MDGA2, MET, FAM110C, SLC4A4, DCX, PFKFB3, MYOM2, RAB7B, ESRP2, NTS, BPIFB3, GLRX, EVA1C, GABRA4, NRAP, VSTM2L, PCDH10, TLX3, EMID1, CDKL2, EML6, PTPRT, TP53I11, ARMC2, PLS1, TGFB2, TPPP, C1QL3, SPRY1, HOXA9, RIMS2, ANKFN1, HMOX1, BCL2L15, RELN, GATA6, PROM2, DIPK2B, LY96, TSC22D3, CCK, SAMD10, ANO1, GSG1L, SLC16A6, ISM1, HOXD10, NCF1, HPDL, CDON, LARP6, CDKN2B, CBLN1, GALNT15, WNT3, ADARB2, ITGB2, LSS, LYPD1, NSG2, OPRL1, GPR183, LPCAT2, PTPRQ, TNNC1, CDH18, VEGFD, SDC4, NUAK2, CERS3, TFAP2E, SLC18A3, GLRB, HEY1, ACKR5, CORO6, MUSTN1, SOX17, LHX6, RD3, SBK2, PPM1H, IL18, CORIN, MAP1B, LMO3, CNTNAP5, VGLL3, TLR4, EZR, GPNMB, SLC27A6, ROBO4, PTPN22, MMP23B, MAT1A, OSTN, ADGRB2, ADAMTS20, UNC45B, DST, KCNK2, SOWAHA, CELF2, TMEM108, TGM4, TNNT3, CBFA2T2, HMGCR, ADAMTS5, ALDH1A3, TNNI2, SERTM1, VIT, CSF2RA, F13A1, KREMEN1, NRXN3, NFATC2, INSIG1, CDS1, MRC1, CYP26B1, RASGEF1C, ELOVL3, ZFP36L1, NRCAM, HOXD11, ARX, RHAG, SLCO4A1, SLC8A3, EVX2, KCNJ16, TMEM47, SYTL5, IL1R2, PPP1R17, SCNN1B, PDE1A, CACNG1, KRTCAP3, SVEP1, NPAS3, ASPA, IL17REL, WNT11, PGBD5, ETV5, ADORA2A, HPSE2, SORCS3, MYL1, ELF5, MARCO, MMRN2, CHST11, CAPSL, FSCN2, IL18R1, ADGRB1, FAM222A, ELMO1, AFF3, VTCN1, COCH, BCAT1, SLITRK4, ACOT12, GREM2, ARHGAP15, CDH10, PCLO, RASSF6, HGF, SLC4A11, COL17A1, HRH4, MYOZ2, VEGFA, CHGB, PDE4D, TMEM125, LURAP1L, GUCY1A2, TMPRSS15, C11orf87, MGAT4C, PROCR, CNGA3, AQP4, PLCXD3, SPI1, RGR, CRABP2, GRPR, SPEF2, STEAP3, HES4, ADRB1, SLC12A5, SYNPO2L, MGP, SRD5A2, TNFRSF13B, PKIA, AREG, HOXD12, TMEM59L, MYBPC3, PLCXD2, FOXL2, BOC, CILP, TRIM29, MYOT, SFN, CD8B, KCNIP2, CETP, PLA2G2A, TMEM163, HTR5A, SERPINB5, HTR1A, PLSCR1, NAALAD2, PDE9A, GFOD1, CTSD, PRLR, SEMA3G, HOXD8, IFNW1, AANAT, ZNRF2, SYT8, NR4A1, MMP27, PDE4B, PDE3A, GOLGA7B, ASIC4, SLC1A3, HS3ST2, SIX1, TRPV2, LMO1, PELI2, MSX1, KCNV1, IRX6, MMP13, MEOX2, S100A16, SPRY4, TMEM37, UNC5C, MAMDC2, SBSPON, PCDH1, THRB, VCAN, ALOX5, DOK2, MCRIP2, DLL4, GUCY1A1, GLI1, SLC5A9, SOX18, SSTR1, MYOD1, DENND2D, LGALS2, IFI30, CLDN16, BACH2, MYLK4, AGTPBP1, NFATC1, GCNT2, AKAP6, ACAN, IL1RAPL2, DLX5, AQP5, IRF5, SPON2, SLAMF8, ZAR1, ASIP, MTHFD2, FBXL16, FNDC5, FBP1, MYH2, STK32C, GFRA2, KCNB2, CYP3A4, VRTN, VOPP1, THY1, ASS1, MYH7B, WNT2B, CFAP221, HSD17B2, PDIA2, FGF9, TMEM61, DIO2, ATP12A, DHRS3, COL14A1, RIBC2, CA8, MAP1LC3C, CARNS1, LZTS3, ROBO3, POPDC2, HAND1, CAPS2, ENO1, ESM1, SACK1C, PDZK1IP1, TACR3, WNT9B, HELZ2, TNNT2, SREBF1, STEAP4, IRX3, CA2, CRB2, LIX1, HOXC4, PGR, PCDH15, PAQR7, RPS6KA2, F2RL3, TBC1D30, SPRY2, SLC2A1, BRINP1, IHH, C1S, NXPH4, CDH22, PI15, SLC7A5, IGFBP5, UPP1, CRHBP, MYF5, HAPLN3, SCN5A, VNN1, GRTP1, SH3TC1, CYRIA, ABHD6, PDE7B, EFHD2, CA13, HABP2, SYT4, TM4SF18, TRIM24, PLAC9, OLFML1, ALDH18A1, LCAT, CRIP2, SOX9, UPB1, COXFA4L3, EDIL3, SALL4, ESRP1, C1QTNF4, TSPAN15, CRACD, NPVF, CXCR4, SUSD5, RAB3B, SULT1C3, ERO1A, DTX3L, PDZRN4, EPHB1, APLNR, CAMKK1, LMX1A, SORBS2, STX3, ITGB3, WHRN, KIF1A, CA12, GJB2, SLC4A1, TENM1, XIRP1, GABRA3, KLHL4, MSC, PLBD1, STARD4, KLHL35, HRH1, PGF, PAX7, CLDN3, C1QTNF12, AGPAT5, SLC32A1, NOX3, PLEKHN1, PIK3AP1, CA9, FER1L6, DGAT2, PDZD7, ALKAL2, RASGRP3, BHLHE40, P4HA3, LRATD1, FYB1, EGFL7, EPHA1, TNNC2, ACP5, VWF, CDH4, CCM2L, PLPPR4, PIEZO2, CASQ2, RIPK4, GJA5, GAB3, ACTG2, ASTL, RSPO1, KCNT1, SLC38A8, KCNH7, RHOV, INPPL1, CSF1R, MYOG, DOK5, TRPS1, OR5AS1, ANXA2, MATN1, EGLN3, LYPD6, ARID3C, MYO1A, NDP, SMIM5, TMEM182, HTR1B, MATN4, TIE1, NGEF, CPLX1, CCDC3, PTGS2, FAAH, GATA2, FAM3B, ILDR1, SLC7A9, PDLIM1, ADORA2B, TVP23A, ZNF536, EPB42, ME1, GAS1, RSPO3, SIM1, RAB39A, PLEK2, PTGER4, SDC3, GJD2, STC2, TSPAN18, CSMD2, CDH13, PSCA, FGA, SLC15A2, LRTM2, ACKR2, HOXA11, RCSD1, GREM1, MYF6, CD48, APOC3, DOC2B, SLC8A1, PTGER3, SOX21, MYL2, KIF26A, CLMN, GJB6, TMPRSS2, PKP1, ASPN, SST, KCNJ5, MAL, LDHA, NR5A2, EPS8, SLC37A1, ATP13A4, PPP2R2C, HPGD, KIT, ACTN2, COL9A3, GPR68, OASL, RBM24, POPDC1, TNFSF15, ETV4, DNAH5, LRRC3B, TEK, SCGN, FAM124B, P4HA1, RNF122, MOXD1, SLC26A9, SP8, LRIT2, MSTN, WNT10A, PPP2R2B, XPNPEP2, FYB2, PHYHIPL, SLC24A4, BARX1, SMAGP, PPL, SLC18A2, KCNQ5, SPRY3, KCNE3, HEYL, PTPN3, NIPAL2, KRT14, CREM, RANBP3L, HCLS1, RAPSN, NKX2-6, ADAMTS17, SLC30A10, AADAC, TRPM1, ST6GALNAC1, SLC5A7, FGF19, SOX2, OTOF, ROS1, TFCP2L1, HBE1, NPTX2, POU3F4, SACK1B, FSTL3, FAM3D, HBZ, PIK3R1, TNNI1, RNASE4, CRLF1, BDNF, HSPB1, EEF1A2, NOTUM, INHA, CSTA, MEGF10, KCTD12, MFAP3L, ACSBG2, C3AR1, TMEM158, HHATL, SGCD, STC1, TRIM55, TP63, MMEL1, ZFHX4, PTH1R, SMYD1, CD93, APOLD1, KCNK3, ALDOB, AGTR1, HPGDS, GP9, GIPC3, CDH15, DKK1, TENM2, EPHA2, GAL, MYMK, KRT18, FMO3, CHAC1, RAB11FIP4, COQ8B, SYK, RNF144A, CREBRF, STK32B, SYPL1, AJAP1, LHX5, ALS2CL, CAVIN2, SLC16A1, FAM110D, ENG, MOV10L1, SYNDIG1, TACR1, SUSD4, CHADL, PLXND1, RHOJ, TSPO2, SH3YL1, OSR2, TAF4B, RHOU, GALNT9, FABP7, MBL2, IKBKE, ZIC2, DUSP6, GALNT10, HES5, ARHGAP27, MIOX, CALML3, KIF25, CECR2, MYL3, IL20RA, WNT3A, GPR20, UPK3A, ARHGAP45, SP5, ZNF750, OXTR, ARHGAP30, GLT8D2, PMP22, NTM, WNT2, XG, FOXS1, ETV1, ADCYAP1, NUAK1, TMEM204, C6orf58, COL9A1, PDLIM3, IYD, SRCIN1, C1QTNF8, TASL, MAP7, PLEKHD1, ISL1, GRIN2C, DRD1, ALCAM, SHH, EDN1, WFDC2, CA6, ADGRD1, ADH1C, NFKBIE, ACTA1, HBM, DMRT2, HOXD13, LOXL4, IRX2, SCN2B, RAMP2, DUSP5, ADCY8, ANO6, SLC6A13, HOXA1, ALDH1A1, IRX4, FAS, LGI3, MGAT4A, TCEA3, TNFRSF11B, GPRIN3, HS3ST4, IL22RA1, USP13, PTPRB, CHRM2, NFASC, CRYAB, PDGFD, PCSK6, CPN2, ASTN2, STMN4, COL12A1, MNX1, NEUROD1, LEPR, CTSS, CPA2, DSP, WNT5A, ADRB2, ZNF831, TMEM268, AKAP19, ABCA12, ID1, SLC6A7, HEY2, FABP4, OPTC, S100Z, P2RY1, TAFA4, SFRP5, GDF2, RBM47, MST1R, LMOD1, NPY, FGF10, EBF1, OR51E2, CCL20, SCD, DUSP26, BLK, DUSP4, WWP2, VWC2, KLHL31, FGF16, DMGDH, PAH, MAL2, TRPC7, ARHGAP25, NPY2R, CLDN10, IRF4, ESR2, NINJ2, GABRD, LAMB4, GABRP, HMX3, OTOP1, GCG, FOXF1, ADCY7, UNC93A, CYTL1, RGCC, PTCH2, CD36, ADCY1, HOPX, ECEL1, PREX2, ASB14, COL6A3, FLT1, GABRE, CDH5, TPO, GRM4, WDR17, TFPI2, RYR2, AGMO, TIPE3, IRX5, KLHL40, GADD45A, PLK2, LRRC8C, CACNA1E, EDNRB, GPR34, IRX1, ARL11, ATP2A3, SLC7A11, IL33R, FAT2, CEBPD, DNASE1L1, CFD, PKIB, ITPRIP, CWH43, MACC1, EMP1, LIN7A, PTPN6, FES, TFAP2B, RAC2, KRT19, KCNQ4, SPNS2, GATA3, NPNT, DHH, PHACTR2, CHRND, RD3L, SLCO2A1, DMRTB1, SHE, TWIST2, SALL3, SLC5A8, NOTO, STAB2, PRDM16, RGS5, NELL1, ADAMTSL5, PRSS35, MANSC4, CITED4, CALB2, IL13RA2, MAFF, ST8SIA5, PRSS23, SERPINB10, LUZP2, CISH, NTRK3, ALX4, VSX1, CABP7, ABRA, KCND2, GSTA3, PDCL2, LRRN2, NDRG1, LRIT1, LBX2, PRDM6, ANXA1, CLIC3, STOM, ERMN, PIK3IP1, CRISPLD2, RASSF3, CHODL, BMP2, INPP4B, MYO7A, PDZD2, FOXP4, FGF14, IGSF5, SOX5, MYO18B, SLC38A3, NOTCH1, ST6GAL1, FZD4, SQLE, SLC26A7, SH3BGRL2, ETS2, FRRS1, F8, HOXA13, GRIA3, HSPB8, GSTT1, PCDH12, ITGB1BP2, CNTF, CYP4V2, PLPPR1, ALDH8A1, CRACDL, VGLL1, GDNF, KCNG3, STK17A, GMIP, STX19, CDC42EP1, BCAS1, HHIP, EN1, FGF8, RALY, MEGF11, MME, VSIG4, ARAP3, PITX1, GALNT14, RGS18, RASGRF2, METTL24, BTNL2, MUSK, SSTR2, UNC5D, KCNG2, CRB1, KCNG4, AMER2, HBA1, FOXF2, NDNF, CDH9, GFI1B, MYBPH, CTBP2, S100A4, NKAIN2, COL4A2, KDR, ITPR2, MYCN, MLPH, SYT9, TFAP2A, PRTG, ITGBL1, ST7, C1QC, FLT4, RBFOX3, NAV3, CHRM1, TBXA2R, CD34, GPC5, RAMP3, CHRNA1, MYL10, LONRF3, LUM, GCNT4, STXBP5, SPRED1, NXPH2, SGK1, ENTPD3, SLC16A3, S100A6, GAREM2, CHRM4, BLNK, KRT75, NREP, SLC34A2, ARTN, CHST7, PCSK2, PARVG, PSTPIP2, FOSB, BNC1, MYOM3, FAIM2, CAPN6, CACNG3, FGR, TMPRSS9, EREG, RGS2, MDGA1, POU3F1, NMNAT2, ZIC5, ADGRF5, RYR3, BNC2, PTPRN2, CCN4, FNDC1, COL4A1, SALL1, HSPB3, TRAPPC3L, ARHGEF9, SLC25A4, RBPMS2, AR, TAFA5, ANK1, GPR37, P2RY8, B3GALT5, SNCA, DUSP1, PDGFB, ATP8B1, FA2H, SIGIRR, TRARG1, NMNAT3, SYNDIG1L, RBBP8NL, HSD3B1, NEFL, PTX3, GJA4, CCL19, ASNS, OLFML2B, AVPR1A, HLX, COBL, PITX2, INAVA, MMRN1, VTN, CACNA1B, PDE6H, PALMD, NTSR1, TAFA2, SMOC2, KRT222, TTR, RIT2, SYCP2L, COL22A1, VAT1L, DDIT4, GAL3ST1, FOXA1, WNT16, ECSCR, APOD, ATF3, IGDCC3, TAC1, GABRA5, ACTC1, SEMA3E, TLR7, PTCH1, RASL10B, IKZF1, ALPK3, MAN2B2, BHLHE22, LRRC4C, SLC1A4, NOS3, AGR2, CBX4, APELA, FBP2, DBX1, ENO2, ANXA11, LMO2, MT3, CBFA2T3, KBTBD11, TAFA3, CCL4, PLEKHH2, SEZ6L, HOXC13, FST, CARD11, PAK1, GDPD5, DISP1, TLR5, HOXD9, VEPH1, LGALS1, COLEC11, SACK1H, ACVRL1, KPNA7, APLN, G0S2, AFAP1L1, SACK1G, WSCD2, DTX1, ANGPT2, LAMA4, SAMD12, SEMA6C, DPYSL5, TAT, SMOC1, HAO2, KCNB1, LHX1, KCNG1, FADS6, COL13A1, MXRA8, SLC2A5, TOM1L1, ADGRL4, CNTN3, ELF3, SHISAL1, LMOD2, COMT, KLB, MYCT1, GRM8, ANGPTL4, PVALB, VIP, PSPH, PENK, BMP6, PIM1, GYPC, APOA1, GCM2, GJD4, KRT5, VWA2, PCYT1B, ANOS1, GRM5, CBLN4, MFSD2B, TIMP4, WFIKKN1, TEC, TRPM3, SLC4A5, PSD2, C1QTNF7, CDCP1, HOXD3, FRZB, CDH23, FABP3, INHBB, CAP2, BCHE, CLCA2, F2RL2, TXNIP
